Paper: PMC10978939
Source: Rummagene, which extracts columns of genes from supplementary tables. Genes are given as human symbols even where the study used another organism, and not in the table's order.

Column: 41598_2024_Article_57613.nxml-Table_2-Unnamed_0
Genes (10): ENO2, FASN, GAPDH, MAP2, NRF1, PPARGC1A, SIRT1, TFAM, TH, TUBB3
